Gene lists read by software from the paper's tables and supplementary files (Rummagene). Names were converted to human gene symbols, whatever the organism studied; row order is not kept.

Genes (5): MVP, MTR, CPB1, VCL, AQP1
Column: rbccv-37-05-0688.nxml--Abbreviations_acronyms_symbols
Caption: CO2CPBLAALMSMVPMVTV

Paper: PMC9670354
